Gene lists read by software from the paper's tables and supplementary files (Rummagene). Names were converted to human gene symbols, whatever the organism studied; row order is not kept.

Genes (7): CTSF, CTSK, CTSL, CTSS, CTSD, CTSB, CTSH
Column: pone.0057245.s003.docx-0-Gene
Caption: (95°C for 1 min 55–60°C for 1 min and 72°C for 1 min)×25–35 cycles (**Table S3**)  PCR conditions for cathepsin primers. (DOCX)  Click here for additional data file

Paper: PMC3590183
